Source: Rummagene, which extracts columns of genes from supplementary tables. Genes are given as human symbols even where the study used another organism, and not in the table's order.

Genes (8): CXCR2, PPARG, PRKCA, LPAR3, CCL28, SH3GL1, GNA15, CFTR
Column: GHFBB-11-S080.nxml--name
Caption: the central nodes, the eight hub-bottleneck genes including the query genes were introduced (see **table 2**)  . Numbers of eight central nodes of Barrett network (merely including the query genes) are presented. The nodes are sorted by BC valueCFTRPRKCAPPARGSH3GL1CXCR2LPAR3GNA15CCL28

Paper: PMC6347979
